Paper: PMC9338687
Source: Rummagene, which extracts columns of genes from supplementary tables. Genes are given as human symbols even where the study used another organism, and not in the table's order.

Column: v1.xml-Table_4-Gene
Genes (22): TMEM67, TULP4, ABLIM2, EEF1D, USP34, APC, COL1A1, TMEM174, ENPEP, NRG2, TRAF3IP3, SP100, SRCAP, SLC22A11, PODXL2, ZNF433, APAF1, CCDC27, SLC12A4, ITGA8, SFXN5, FRMD4A

Column: v1.xml-Table_5-Gene
Genes (8): SLC6A16, CLPB, TENM1, CHD6, PHKB, MISP, ZNF276, BRS3
